Paper: PMC7845757
Source: Rummagene, which extracts columns of genes from supplementary tables. Genes are given as human symbols even where the study used another organism, and not in the table's order.

Column: mmc9.docx-0-Gene
Caption: Multimedia component 9
Genes (17): TXN NQO1 DNMT3B SLC7A11 TP63 LTA4H CYP2E1 ALOX15B DNMT1 ACTB DNMT3A TXN2 IVL ALOX12 PRDX6 KRT5 ALOX5

Column: mmc11.xlsx-S3-Increased_with_Treatment
Caption: Multimedia component 11
Genes (643): MOK FOLR1 SOWAHB TFAP2E CYB5R2 MYL9 CYGB RAB8B MFAP2 CRABP2 SPP1 PAPPA ZNF626 FGF13 RNF19A DCAF4L1 TSPAN13 IL17RD MT-CYB RUNX3 DRC10 CPEB3 CCPG1 PDE8A POU2F2 DUSP1 VANGL2 DHX37 CTSS SYTL2 IL24 ZNF224 B3GNT7 ZFP14 USP18 SCNN1A IL4I1 ETNK2 NFKBIA YPEL2 TRIM27 SDR16C5 PIPOX KLF9 BTBD19 RAB11FIP1 BSPRY PPFIA4 CXCL3 DENND3 TENT5B TNFSF9 TP53INP2 INHBB SP140 UNC13D ECM1 SIRPB2 KRT16 CADM4 ZNF432 TMPRSS4 NPIPA5 VGLL3 PLOD2 PRSS8 NFE2L3 CHD6 NXNL2 TMEFF1 DUSP5 OAS2 ZNF350 GAB2 PARP14 CALHM5 ARHGEF37 CLDN7 LGALS9 CTC1 TP53I11 MYRF PLAG1 LGALSL MAOA FBP2 OPN3 CLIC3 PLSCR1 NOTCH3 MAFF SALL4 SLC12A7 SWT1 PRDM1 RAB15 CDA TJP3 SOX4 PSG9 OAS3 IFIT2 HLA-B PKIB ZNF365 CFAP92 TMEM123 ADAMTSL4 NFKBIZ EPSTI1 CHD2 ARRB2 IL22RA1 APOLD1 TMC8 OAS1 TXNIP SCHIP1 ITSN2 ECE1 PREX1 TSPAN15 LLGL2 CXCL11 SCARB1 NPHP3 NR4A1 CMPK2 WIPF1 AGPAT4 CHMP5 PTPRJ PCED1B FUT3 LIPH ISG20 LRRC4 IFI44 AGO4 B4GALT1 MMP13 ACTBL2 PHLPP1 ATP12A BATF2 SERPINB1 CD74 ERVW-1 SHOX2 PGF ALDOC GALNT6 THEMIS2 TIMP3 ABCD1 ANGPT2 BPGM RPL39L IL32 LRG1 DTX3L VAMP2 ZNF583 FGF5 OLR1 SLC2A12 FRK VPS13D FAXDC2 UBALD2 RFTN2 S100A4 ENKUR PADI1 LMO7 SAT1 DTNB TMEM217 SLC16A4 PPM1M KPNA7 ACKR2 CREBRF GALM SCARF1 KANK2 LTBP2 MINDY1 JPH2 ACP3 FSIP2 GPRC5B IFI6 PLEKHA4 FGF11 FMN1 MEIS3 ALDH3A1 GABRP HOXD13 NUPR1 YY2 PXDN PGM2L1 ERO1A IRAK2 SLC25A37 MPDZ ST8SIA1 ACVR2B TMEM25 IGF2BP3 LMBR1L ARL11 PTPRA IGFBP7 MT-CO1 CDH5 ERBB3 CDH1 MT-ND1 NLRP10 PARP12 TSPAN2 SEMA3F SLITRK6 MMP10 MEX3A TMEM98 ATF7IP2 VASN APOBEC3D PIK3IP1 RASA4 TNFRSF10C SLC12A6 AQP3 NEDD9 HAPLN3 KLF15 IDO1 MAB21L3 EFNA1 HNF4G RAG1 FBXO39 MT-ND4 PTAFR IL23A COL28A1 TRIM2 NEK5 TNFAIP2 ANKRD65 GALC TIMP2 A4GALT DLG4 MNMIP1 POU2F3 MME CD38 GNE IL1R1 PIWIL2 PTGS2 MT-ND4L CCDC144A ABAT TDRD7 SIX2 ZNF780B CREG2 TTN GATA3 MT-ND3 FGF14 WNT4 PNRC1 DNAJC6 SUN3 HOXA5 MT-ND2 OSBP2 CACNA1A ZSCAN2 ZNF699 CENPT FMNL1 HYAL1 HEPHL1 KRTAP2-3 TFPI VNN1 H1-0 CAVIN2 IL6 PPIC RND1 NCCRP1 HAP1 EEF1A2 EVC2 GSN SDC4 HEG1 CORO1A LBH CES3 OASL KBTBD8 ARPC4-TTLL3 HELZ2 GCNT3 STBD1 GPR132 QPRT NDRG2 SPINK9 SLC28A3 CXCL2 CCL28 ITGB8 CREB5 GDA SLC43A2 BHLHE41 GLIPR1L2 TNFAIP3 GADL1 H2AC6 IL36G HOXB3 LGI4 NNAT GPC4 SLC9A9 SYCP2L ARGLU1 DUOX2 ENO2 VAV1 AFF1 SOD2 RALGAPA2 EPPK1 SAMD9L KCNN4 TAB2 YPEL3 ASPHD1 TRANK1 CPA4 KIF13B WFDC2 CCL5 ZFAT DMPK LGMN LRRN4 FGD3 TIAM2 CFLAR MAP3K8 LIMCH1 COL8A2 TNFSF10 MYPN ANGPT1 MT-CO3 CNGB1 PCSK5 CASZ1 CFAP57 MT-CO2 ZNF714 GPX7 SGSM2 TCP11L2 ABCA1 SOCS3 KLK10 PTPRR IFNLR1 DOK3 ATF3 H2BC5 FUT6 IRF7 GDPD3 SAMHD1 SMPD3 ISG15 PNPLA3 DNAJC22 ALPG MYADM HTR1D CLDN16 IGSF10 ZNF615 FNBP1L TRPC1 MMP7 TVP23C-CDRT4 ATL1 IGFL1 TDRKH PIGR GRHL1 TYMP PARP9 CALB2 LYPD5 ZEB2 BEX2 LYPD3 TLR1 FSTL1 INHBA IFITM2 IFIT3 ADGRF1 GLRX CEACAM1 TMCC3 LCN2 CTH CTSB MT-ND5 HECTD1 PEAR1 ERV3-1 TXNDC15 NTN4 MT-ATP6 HERC5 FAM193B SORT1 BCL2A1 SREK1 EFCAB10 GIPR RAB3B APOL1 LOXL2 CTCFL SYNGR3 GNL1 C3 JUND SERPINA1 IFITM1 ZC3H12A PSTPIP2 GOLM1 GABARAPL1 SLC16A13 PAPSS2 IGFBP3 OXTR IFI44L TGM1 AURKC NLGN2 TRPV4 ACE2 ZNF217 DNAJB5 MITF DNAH2 DNMT3B ADCY9 MT-ND6 ELF3 KRT6B PCDHGA4 HSPE1-MOB4 BRSK1 RABL2A CLK4 APCDD1L ZNF750 SMARCA1 LTBP1 SPATA20 CD68 CD274 CCDC71L RTKN2 S1PR1 FBLN1 RBM38 APOD UNC79 STEAP4 LIPG DDX60 L1CAM CLDN1 RDH10 PADI3 CDR2L GPR158 HBE1 AMZ1 PLA2R1 CDK11A NAA60 SMIM22 SHISA4 BMP6 PARD6B COX6B2 HSD11B1 FNBP1 TAGAP HOXB6 ABCC2 ZNF738 NEURL1 UPK2 PGPEP1 TMOD1 MGAT4A RILP TNS2 A2ML1 MX1 NMB IL33R IL36RN CPED1 SPRR2E ATF5 NMNAT2 ABCG1 CDKN2D GMPR TMEM97 SORBS2 IRF9 RIGI PLAAT4 GBP2 TRIM38 TAGLN TRIB2 GLIS3 OSMR STAT1 KRT13 LEPR ZNF525 CLSTN3 PLA2G4C RNFT2 NECTIN4 ZNF821 CLDN4 MUC20 CERS4 FBXW10 LY75 ARHGAP27 ABHD8 HOXC8 YJEFN3 XAF1 IGFN1 ZNF223 ANKRD26 ADAP2 NDRG4 BNIPL SERPING1 CRISPLD2 PDGFB HOXA9 RCAN1 CA13 NAA30 PFKFB4 PLAC8 C1S RHOV APOBR COL4A4 DUOXA1 LRRC37A3 LXN PLAAT3 EDN1 ICAM1 FBXO2 KRT86 FSBP LPCAT4 MYO5C IFIT1 MUC16 RHOF SAMD9 IFIH1 STEAP1B ALPP RABGAP1L TTLL3 PLAUR ZNF518B RAET1L PSCA CDK11B CRACDL EPHX3 PDZK1 RNF157 FKBP10 TRAF1 NEBL TNFSF13 EPCAM MT-ATP8 COBL STX2 SKIL ZNF506 MTSS1 TTC9 RIMS2 SERPINF1 ARL14EPL RESF1 IGFBP4 SAV1 CLTRN DPP3 GPR160 ITGA5 DOCK8 PPP1R3B PLEKHA6 ABCB5

Column: mmc11.xlsx-S3-Unnamed_1
Caption: Multimedia component 11
Genes (144): AGAP4 KRI1 HMGN5 MDC1 SRRM5 RHBDL2 PIK3R1 HMGCS1 RFTN2 MT-ATP8 ZNF821 MYO9B MED12L NELFE SCD FADS1 B4GALT6 SPATA17 TCOF1 SH3YL1 TMEM123 USF3 ARPC4-TTLL3 IQCK EGLN3 MT-ND4 CDK11B MT-ATP6 HECTD1 RASSF5 MMGT1 MT-ND3 DTNB ZNF302 BBS2 BRSK1 CLK1 NRDC MT-ND4L MEIS2 SREK1 CFI EDIL3 MT-ND1 NDUFA13 DHX37 GALK1 FRYL LEAP2 TRIM27 EVI2B TESMIN FBN1 PHLPP1 NEGR1 KANK2 NEMF SCN3A CCDC77 AGAP2 ATP8B3 TGM1 JDP2 RASA2 TENT5A SLC25A27 OTOGL CCDC14 MT-CO3 CYRIA COL12A1 AK9 NEB TBC1D32 INHBB WASHC2C HAT1 DRC4 PTPRA DMRT2 MT-CO2 TMEM154 SLC6A9 CYP51A1 MT-ND6 MT-ND2 FAM184B ESR1 FNBP1 YJEFN3 NPHP3 LAMC1 LPAR6 MT-ND5 KBTBD8 GRAMD1C ADD3 NDC1 PRRG3 IFT54 MT-CYB PEX5L POLR3GL BOC GNAO1 PTN DZIP1L IRX3 TRAPPC2 MPDZ UTRN SCEL TSPYL2 LRRCC1 ARL6IP6 NUCB2 NFE2L3 MT-CO1 COL4A2 PSIP1 LENG8 MSMO1 GPM6A FGF23 GNL1 ECPAS KCNJ6 CALB2 CCDC191 TXNIP CFH CNTRL MNX1 ZNF571 CCDC80 INSIG1 GPR37L1 NAV1 ANKRD44 HEG1 PLAC8 BLNK ZCCHC8 PLEKHA4

Column: mmc11.xlsx-S3-Unnamed_2
Caption: Multimedia component 11
Genes (895): INHBB CDC14A LIMCH1 CRACD VSIG10L COL4A2 SERPING1 ECE1 RERE C1S GRIK2 MFGE8 PARP9 SYT11 FLNC LRRC37A3 HIC1 MAF PAPPA KLRD1 SLCO2A1 HSD11B1 SERPINB7 MYADM HEPHL1 RGPD6 REEP3 TXNDC15 STX2 CHIC2 MAOA PROS1 FNDC3B PLA2R1 CLDN1 NFKBIZ CREB5 S100A4 PRDM1 GPC4 TMOD2 NEURL1B SOX30 PLD1 DPYSL2 ZEB1 GPRC5B PPARD PGM2L1 PLAUR PPM1H PPP1R3F CYTH1 CDH5 RNF19A NFATC2 CPT1C PLSCR1 DSC2 UBALD2 SERPINB1 ERBB3 PARD6B C3 RAB11FIP1 BATF2 TDRD7 USP18 SOHLH2 USP2 BTBD19 SEPTIN3 GALC GBP2 APOLD1 TJP3 MGLL TRIB2 H2AC6 PDE1C ANKIB1 PPFIA4 PDZD7 CNTN5 ATP9B ARHGAP42 ENO2 TCF7L2 STC1 FGD3 PPM1J SORT1 MGAT4A TSPYL2 RPL39L OCLN MYL9 A4GALT ITIH6 MLPH GLDC ATF7IP2 YPEL1 PRSS8 MT-ND5 ITSN2 HOXB2 ITM2B ARRB2 SNED1 IFIH1 SUGCT OAS3 ILDR1 APCDD1L LGI4 IL11 CCDC62 N4BP2L1 RNF182 CALCOCO1 GPR132 PPIC CLK1 TMOD1 CREBRF ATP2B4 ICAM1 SLC16A3 UBN1 FAM32A TFPI ZFYVE1 NUPR1 SYTL2 CLDN16 CCL28 HOXB4 SHOX2 MYH14 NPAP1 RUNX3 GJB4 F2R SPATA20 HOXC8 CLIC3 RABL2A KLK7 PCSK5 APOL1 ARHGEF28 TAB3 VAMP2 XKRX SLC16A13 ZNF563 RBM5 ACKR2 DCAF4L1 KANK2 ADD3 JCAD KATNAL1 QPRT NEDD9 PPP1R2 AMZ1 PIK3IP1 RAET1G OLR1 MAB21L3 SH3BP2 MUC16 ABHD8 IL24 ZNF766 KIF13B FNBP1L FBXO2 IFIT3 IFI6 CPT1A SULT1B1 HOXC6 IL4I1 BMPR2 NNAT APP HHIPL1 CNGB3 DBNDD1 CMPK2 ALDH1A1 DUSP1 STAG3 NAA30 FUT4 ALOX5 YPEL5 PIK3R3 TRIM2 AQP3 SLC12A2 ALDH3B2 PSCA IGFBP4 MAFF TSPAN14 MLLT3 PCED1B ATP8B1 ANKRD24 TRPV4 PTAFR MT-ND4L B3GALT5 ICA1 CCDC17 STBD1 ABAT CLTRN DNAJC22 IFITM10 FMN1 DHX57 OLFM2 INHBA LRTOMT TMEM106B LZTS3 KDELR3 GPHRB H2BC11 HAL B3GNT3 LIPH BEX2 UBL3 RAB7A FBLN1 RAET1E LRRC56 MARK3 CXCL14 COX6B2 MDM2 NMB UBE2B GNE ADAP2 C2CD2L PODXL ZNF813 NIPSNAP2 ZNF432 SOD2 PRRT2 SMPD3 LYPD5 IFIT1 HBP1 HSPE1-MOB4 IGF2BP3 MLF1 TNFRSF9 USP53 PMEPA1 NEGR1 GDPD3 EPSTI1 CDA SCARB1 HMSD DYSF TIMP1 RAB3B PTTG1IP TYMP GAB2 DYRK1B SAV1 LAT ZNF738 ITGA5 SMARCA1 EEIG2 YPEL2 ZYG11A UPK2 FGF5 FYN AKAP8L PXDN GATA3 JPH2 CERCAM ZNF365 MAP3K8 LGMN MMAA CDK11B RAB3IP ARL8A IGFBP7 POLR3GL TMEM52B MYO5C CEP192 ATP13A2 MARCHF3 SIX2 SLC12A7 PTPRJ ACAD11 AURKC SMPDL3B SCEL CFLAR GSN SLC43A2 PCDH12 MEX3A MT-ATP6 CFAP53 ARPC4-TTLL3 CFAP92 UPK3B SDR16C5 LY75 TMEM38A CD274 HAP1 ABCA7 CPA4 TBX6 ZNF468 MT-CO2 APH1B ADRA1B SLC4A5 TSPAN2 GCNT4 NPTXR PPP1R3B SATB1 ADGRV1 AGPAT4 SWT1 WIPI1 TIMP2 ZNF821 SNX10 NPIPA1 SP140 CTSV SNAP23 MAPK15 WFDC2 PARP14 BEND7 SLC16A4 UBE2D1 RHOF IRX5 NPTX1 GCC2 IST1 PSTPIP2 CDK11A TIMP3 TRPA1 ANGPT1 NCCRP1 TMEM213 HOXA13 MPZL3 EPCAM IFI44L SLC8B1 CSAG3 ZNF354A CTSB YIPF4 HEG1 ZNF350 ARL14EPL GLIS3 LTBP1 SEMA3F BMP6 FMNL1 TNFSF13 L1TD1 B3GNT7 CAPS COL5A1 DNAH5 HIVEP1 N4BP3 GNL1 GRHL1 INCA1 IL17RD FCHSD1 ENTPD2 PLA2G7 FOXN3 GABARAPL1 GGT6 RSPH3 SLC7A2 CHMP5 DOK3 ZMYM5 H1-0 ECM1 ATG16L2 TRPC1 ARL14 KCNJ3 DNAJC6 APOD TMCC2 STIM1 PLA2G4C TMPRSS4 DHX37 TXNIP SEMA5A RORB FUT2 CCDC71L TNFSF9 CCN2 JDP2 LXN EVC2 IL32 SREK1 CAMK2B SIAE LEPR SUPT5H LRCH4 RNF128 RESF1 LENG8 ALPP LCN2 BNIP3L IL33R CTF1 AGO4 PCDHGA11 MOSPD2 SOX4 NEBL SERPINF1 VLDLR COL5A3 TSPAN13 VPS13D ABCC2 RP2 MCF2L2 TEX35 EPB41 ITM2C FLT4 ZNF600 YY2 STX3 DLG4 MT-CO3 EIF4E3 PRSS27 TGOLN2 H2BC5 BMP4 DAPK1 PLEKHA6 ZNF185 VANGL2 WDR45 ENPP1 PPM1M ARGLU1 PHYHIP LLGL2 MMP7 TMEM86A STAT5A MEIS3 LGALSL MMP10 MYO5B PAPSS2 COL1A2 RDH10 ZSCAN2 STX11 NPIPA2 CDKL2 ZFHX2 PDE8A LOXL2 CCDC186 KRT9 ABCB5 XAF1 VAV1 A2ML1 LMBRD1 HOXB6 PLSCR4 CDH1 BTG1 ITGB8 MT-ND2 RAP1GAP VGLL1 PRODH IL6 ZSCAN30 LTBP2 HLA-B NDC1 EBLN2 OPN3 FSTL1 MSC ERO1B PDGFB POPDC1 HYAL1 TP53INP1 GOLM1 ATL1 HYAL4 KRT16 BPGM MYRF MXRA5 LRG1 CTRC LBH MAP1LC3B MINDY1 PLEKHG2 ZNF708 CYB5R2 CADM4 PTPRA ZNF506 IFNLR1 OAS1 NPBWR1 CCL5 CLDN4 GLRX NOTCH3 H2BC21 ARHGAP31 SERPINI1 ZNF518B TNFSF10 DNM1 KIF3C KDM6B SERPINB9 GALNT6 IL23A ZNF43 TRAF1 PTGS2 CTTNBP2NL ALDOC DAB2 KCNN4 CCDC82 TM7SF2 ACP7 GGT1 ZNF836 ZDHHC11 CCDC92 CCDC68 MME KBTBD8 CAMK2N1 MT-CO1 FAXDC2 ZNF391 MT-ND4 SLITRK6 HAT1 ZNF750 ZNF677 DTNA TNFSF15 GPM6A DUOXA1 CRACDL CLIC4 XKR4 AP3B2 TRIML2 NEK11 HOXB3 PADI3 HOXA9 FARP1 LYPD3 CPEB2 RETREG1 GSTT2B LEPROT GIPR LIPG TDRKH HERC5 LMO7 TP53INP2 CAPN5 ERV3-1 ARHGEF37 CERS4 KRT86 PBXIP1 CDKL5 LOXL3 MUC20 CCDC73 YPEL3 MYPN ASPHD2 HOXC9 VSIG10 PGF ALDH3A1 ABCD1 ZNF611 IGFN1 TTC9 CIRSR AZI2 TNFAIP2 TMEM45A NREP MT-ATP8 CCPG1 KIF27 GNAO1 PRRG3 VMP1 HEY1 SAMD9L LRIF1 CD68 NHERF2 BHLHE41 ORAI2 GOLGA6L4 TMEM59 OSBP2 PARM1 RASSF5 ABCG1 STAT1 SORBS2 ZNF221 CALHM5 S1PR1 DOP1B B4GALT1 DTX3L MAML3 PLAC8 TLR1 KCNJ2 PLAAT4 TUSC3 DRC10 STEAP4 LMBR1L MICAL1 BNIPL EFNA1 ZNF615 SSPN ATP12A KLHL24 IFITM2 SLC2A12 ID4 EPPK1 TP53I11 CORO1A LIMD2 MT-ND1 ISG20 RBP7 CTSO ATF5 MARCHF4 KATNBL1 LSM14A PHLPP1 RHOV LGALS9 EDN1 CLU C1QTNF9 MARCKSL1 NDRG2 CMYA5 ZNF292 TMEFF1 SLCO4C1 RCAN1 ARID4A TENT5B AKAP13 JUND SLC28A3 IGIP GCNT3 PLOD2 CELF6 ANOS1 MT-CYB NTN4 ZNF467 RNF32 NFKBIA IFITM1 LIN7B MFAP2 IVL CLCN4 EPB41L5 ATOSB RHOQ ASTN2 RAET1L ULBP2 ZEB2 CACNA1A CEACAM1 SLC44A2 ARL11 HHEX TRIM38 NECTIN4 ZNF844 CRYBG2 GFPT2 TAGLN TMC8 CHD6 VNN1 IL2RG SLC44A3 HOXB8 KIAA1328 SPP1 DUSP5 TGFBR3 KLF15 ITGB7 TMEM145 GDNF SCNN1A MMP13 CASZ1 CALB2 SAT1 APOBEC3D KLK10 SV2B FAM25A TUBA1A CTH TBC1D8B ZFP28 SLC22A1 MX1 PNRC1 EEF1A2 FGF14 ADA2 TFAP2E TMEM97 CPED1 IGFL1 PKIA SKIL HTR1D IL36RN TSPAN6 NLRP10 CDKN2D PIWIL2 ETV1 CD74 ZFAT ADCY9 PDZK1 PLPP6 VASN RRM2B MT-ND3 KLF9 ZNF699 KRT13 CCN6 NRDC B4GALT6 FAM107B BEX5 TTC28 MYRFL MYO6 KPNA7 ABCA13 TRIM36 EPN2 VIM MOK MYO9B SHISA2 TCP11L2 TNFRSF10C LRRN1 DBNDD2 FLRT3 FOXL2NB UNC5B OXTR REPS2 ATF3 PLAAT3 PADI1 PLAG1 FLT1 BSPRY DDX60 KLHL6 RAG1 SPINK9 COL4A4 DNAH1 BBS2 TNFRSF6B CYGB MACF1 CYRIA ANKRD65 YJEFN3 TIAM2 SSC4D TTC39A FOLR1 LRRC4 NXNL2 PTP4A3 ATOSA CCDC39 CHST2 ABCA1 ZNF681 TMEM123 DOCK8 PPM1N POM121 L1CAM MT-ND6 MELTF SERPINA1 SYCP2 TPM1 ANO8 FGF23 LDAF1 EFCAB13 SLCO1A2 SERPINE2 FSIP2 FGF11 FILIP1L VGLL3 NMNAT2 OSMR DNAJB2

Column: mmc11.xlsx-S3-Decreased_with_Treatment
Caption: Multimedia component 11
Genes (286): CDC25A ICOSLG MARS2 RPS4X IL6R ORC6 XAB2 STK11IP IAH1 POLD2 S100A2 RPTOR RPS3A CDC20 LEF1 PAAF1 ARHGEF1 ARB2A SLFN11 CCDC86 EHMT2 MVB12B CENPO ARMC6 PEF1 RAD51D TRIM28 GEMIN6 PXMP2 STYXL1 PRMT3 MT1E RPL6 WDHD1 TNPO3 SLC2A4RG TXNDC17 MTERF3 PLCE1 TMEM218 EIF3L HGSNAT FAM185A SELENOT IFT56 ATAD3A PPAN ING5 POLE4 MPP3 SLC35D4 EEF1AKMT1 DDB2 RPS21 UNKL CTU2 RRS1 H2AZ1 CDKN2C SYBU COQ6 RPLP0 IMPDH1 PBK PTGR3 PTRH1 RWDD2B WDR62 KPTN ZNF35 CKMT1B MRPL11 RTN4RL1 PFAS ZNF623 BCKDHA SBF1 PPA2 MTO1 TBCD DPH1 RUVBL1 ODC1 POLR3H THADA MRPL27 THOC3 IMPDH2 TOX MRPL40 RFX7 BCL2 ACADVL NRG1 TMEM161A AFG1L COMMD3 PPIA NCR3LG1 ZNF584 SLC16A7 CDK4 SLC25A14 POP5 TOMM40 POC1A KIF4A BDKRB1 ARL4C ATAD3B UQCC2 DCXR SNX5 UROD BIRC5 MRPL53 PCNA TBC1D30 MRTO4 DTYMK ZBTB44 PPIH ATP5MC3 PLA2G4A GINS4 WDR4 LYRM7 NME1-NME2 RING1 RPS13 OSBPL6 EARS2 RAN FAT4 NXT1 CCNF RRP9 ESPL1 BCS1L ADSL ARHGEF10 ZRANB3 DNAAF5 PUS1 VEPH1 CDK7 RPS12 RNASEH2A PEMT NDUFAF8 UPP1 UBE2C MFSD2A ATPSCKMT PI4KA MRPL12 NKX2-5 MRPS27 DDX39A YBEY CLUH KITLG TYMS POLA1 RPAP1 FANCD2 ADAMTS1 PCDH7 SEPHS1 MRPS28 AARSD1 WDR73 HADH TIMM10 GOLM2 DDX49 PPIF GSR CDH13 TUBA1C EEF2KMT POLR2L RPL4 RPL22 PABPC4 METTL16 RAB38 HERPUD1 NME1 ACAT1 SLX9 GINS1 TUBB TOE1 RBM15B TMEM14B SIVA1 TRMT61A DHODH CHCHD3 RRM1 PHB2 SRM CHCHD5 TDP1 METTL8 RPS7 PMVK CENPI UTP20 MDP1 KIF23 TMEM116 ADORA2B EMG1 CCDC66 HMGN2 ERCC8 NHEJ1 THNSL1 EIF4A1 GINS2 POLR1B MIPEP KRT5 PPIL1 RANBP1 RPSA EPN3 TUBA1B RBM14-RBM4 COXFA4 ENOSF1 COPRS DDT XRCC3 MRPL13 AURKB GPR39 AKAP8 NPR3 SLC25A5 ATRIP SLC39A3 CHTF18 UMPS ZNF26 NCKAP5 IPO4 NUDT8 PLK1 DYNC2H1 KIF26B TRAP1 FASTKD2 PFKM MMP16 ATP5PB MMS22L CCNB1 RPP21 KCNJ15 HGH1 TMEM11 ALOX12 FHOD3 CENPP CARS2 GSTP1 FLRT2 TLL1 TIMM13 UBE2G2 PWP2 MCM2 RPA3 DHRS4 PRPF40A SLC37A2 DUS1L MRPL37 PHF19 POLA2 DUS3L DHRS4L2 MPDU1

Column: mmc11.xlsx-S3-Unnamed_4
Caption: Multimedia component 11
Genes (122): TBC1D30 PLD6 FAXC RSRP1 FLOT1 RBM15B BACE2 PWWP2B NTPCR CYB561A3 RFX7 RAB6B NAGS ZNF235 HAUS7 MYO18A ARMCX5 ZBTB17 ACADVL HYI PCDH1 EP400 DNER ATP5MF-PTCD1 MRAS ALDH1A3 ANKRD28 SELENOT VAC14 RABAC1 PLCD3 SPOCK1 MANBAL ATG2A ABHD11 DUS1L AHNAK2 PLCE1 SPHK1 RAB11FIP4 DUSP7 TTC6 KIFC1 ZNF254 CCDC22 MIEF2 CNPY2 ANKRD16 MED17 PTPRE ZNF688 TRIM47 RAP1A ADARB1 ZNF514 HAUS5 PLEKHG4 RCOR1 RHBDD3 NAT9 MAP4K2 SQSTM1 AP5Z1 OTUB2 ASAH2 DDX39B LZTR1 PSD4 MAMLD1 TARBP2 PORCN SH3TC2 UBXN11 TRAF3IP3 ST3GAL4 GPNMB ERMAP MAP3K6 TBC1D13 HS3ST1 ALOXE3 SIK1 SMYD3 TPRA1 DSCAM SRSF8 HERPUD1 SLC68A1 WDR54 FASTK ITPR1 HSPBAP1 MIB2 NSL1 AMTN FEZ1 TRIM3 PTDSS1 CLCN5 FMNL2 SBF1 KLHL21 SEC24D PGAP6 IMP4 UAP1L1 ARHGEF40 SERPINB2 CERS2 PHYH ADGRE2 XAB2 FBXL15 SKIC2 KCNMA1 S100A6 PI4KA CSNK2A3 IFI27L2 BRD2 FICD CEP170B

Column: mmc11.xlsx-S3-Unnamed_5
Caption: Multimedia component 11
Genes (706): DOT1L UCK2 KRT14 MRPL16 ITPA TOMM6 TOMM40 LSM5 HIRIP3 RAD18 LSM6 PRKAG1 FBXO4 RPL6 FUS RPL27A MRPL40 CA2 METTL8 UBE2G2 FEZ1 SNF8 RAD9A PEMT DKC1 SLC16A7 STOML2 ATPSCKMT CRYBG3 MED24 RPL35A RIN1 RPAP1 TMEM107 FAAP24 THNSL1 BCS1L TRIM28 FANCA COG4 ECE2 PTHLH SORD PINX1 CCT8 PI4KA ZNF165 PDF THOC1 STUB1 BLMH KAT2A CENPW HRAS KRT10 RBM15B AKR7A2 CDCA3 PIGU H2AZ2 FUNDC1 WDR4 H2AX SKIC2 PKP3 ORC1 RAE1 METTL1 EEF1AKMT1 HMGN2 ANKMY1 KIF26B PNPO MPDU1 PLK1 MRPS15 TACC3 BACE2 TK1 NDUFAF6 RAD54L GPHN CKS2 POLD1 TRIP13 XRCC3 SFXN2 PCNA URB2 ARL4C AURKB ARMC5 MAN2C1 ANAPC5 MPV17 RPS4X MECR POMK SLC25A19 XAB2 RPS12 PRR5 SMPD4 SPC25 FJX1 CWF19L1 KLHL22 TONSL CDC20 POP4 ABLIM1 MRPL15 IPO9 ALKBH3 FBL TMEM201 FASTKD2 AK2 CIT RPL37 PSMB6 ENTPD7 RFX7 CCT4 GINS4 NARS2 EARS2 WDR74 SLC25A5 PEF1 LMNB1 RPS10 PFKM ARHGEF10 TELO2 AMER1 ZNF655 L3MBTL2 SETD6 AHSA1 ADORA2B GRK5 LARS2 TBC1D30 RPL11 HAUS4 ERI3 JAG2 RPS29 NME1 DENND1B LYRM4 GCSH ARHGAP11A HTD2 NME1-NME2 SUV39H1 CYC1 RRP8 DCUN1D2 GEMIN6 CIDEB RTN4RL1 MICB PA2G4 CCNF PPIH LIX1L LIG1 MRPL37 MMS19 AP5Z1 SMYD5 RPA3 WDR12 ULK4 MRPS28 AKR1C2 RPL4 TRAPPC12 RRP1B UPP1 MCM6 DHX35 SLC7A5 GADD45GIP1 AGMAT DKK3 NCAPH2 METAP1D RPL7A EPHX2 MRTO4 NPRL2 ABCB6 GCDH TUBA1B KRT5 SNRNP40 SLC2A4RG POLR1B MCM4 CNOT6L VPS51 GINS2 SRSF2 FEN1 OIP5 SLC25A20 DLX1 NCLN SLC39A3 GSTO2 RPA1 FAM216A TXNRD2 GSS PRMT1 SSRP1 GNPDA1 MT2A H2AZ1 FABP5 EXOC8 E2F1 EEF2K PCLAF ATAD3A CLUH ATP5MC3 NDUFAF5 SRM GTF2H2 RAD51 SRSF7 FIZ1 PSMG3 TIMM44 MYCBP2 PLD6 ZNF202 MRPL43 MKS1 MRPS27 AVPI1 PLCE1 EHBP1 ACBD6 NUDT6 RPS5 MCM7 HSPD1 DUSP7 ZNF74 MRPL3 POC1A DIP2A TMEM218 ZNF696 TMPO CRADD PHKG2 ARMCX5 TTC19 PDSS1 MPHOSPH9 FGFR2 MOCOS TMEM138 CENPM MRPS24 DPCD PCDH7 MRPL55 FOXM1 IMMP1L SLC25A10 MRPL22 NDUFAF1 ELOF1 DUS3L ADAMTS1 NHEJ1 TRIM7 MPP3 USP47 ERVMER34-1 PHB2 TNPO3 EIF3K IFRD2 MYBL2 SF3A3 PGAP2 SLFN11 KIF22 SNU13 RTEL1 LYSMD2 ZNF511 MRPL12 ZNF25 TOMM22 KIF20A NIP7 NUDCD2 CDCA8 RRM1 RPS3 RPS23 CEP128 TAF5 POLR2L ATP23 GAR1 CCNB2 CC2D2A NDUFS7 RNF123 IDH3B TRAPPC5 RFC2 RABEPK ATP5F1B QSOX2 TUBA1C NDUFB2 MRPS17 MAIP1 PRMT7 RPL22 INSYN2B SELENOT DEF8 IMP3 TADA1 EEF2KMT FAAP20 COMMD9 MCM10 EIF4A1 DTYMK POLR1C RPS21 CDCA7 ZC3HC1 MAPK12 NCAPH ANTKMT CHCHD10 ERMAP ZSCAN21 MCM2 SULT1A1 RNASEH2B GSDMD CYP1A1 GTF2H3 TTLL11 EMG1 POFUT3 C1QBP EIF3B GTF2I RPLP0 MT1E PPIA XXYLT1 SLC37A2 PIF1 CDCA2 NDUFAF8 CCT7 PMPCA STARD3NL CDC45 EIF5A FARS2 NUBPL UTP20 RFC5 HS3ST3A1 RANBP1 SNX5 LPAR3 SLC8A1 EPN3 FPGT UQCRFS1 EIF2B3 CDK4 DNA2 CENPA GEMIN5 MRPS26 MED16 PER2 KIF18B GINS1 ZFAND2B PTTG1 TRA2B TDP1 METTL16 BLM URI1 CKMT1B MAD2L1 ZNF138 ITGB3BP WRAP53 CNOT10 RRM2 SNRPD1 CENPO PHKA1 MRPS25 MYBBP1A MACROD1 DDX54 RNF31 NOC2L NDUFS3 MRPL13 NDUFS2 TYMS MCM5 PBK SIVA1 RPL34 EMC9 RPS3A AGPAT1 COX7B TMEM216 PRDX2 NME6 PABPC4 MTERF3 PHF5A ESPL1 CTPS1 CCDC86 CCNA2 EXOSC8 GLYR1 FH DHX30 CKMT1A NME2 PLA2G4A DNPEP PIGL RPS6KA4 RPL10A RPS16 NPR3 CAD MLH3 TUBB RPS2 POLR1E RAB34 PRKAR1B IMP4 NDUFB6 BDKRB1 TRAP1 CCNB1 NCR3LG1 COPS9 RTN4IP1 LRR1 ATP5PO BRCA1 BUB1 LAMTOR4 PPAN TMEM192 GPSM2 DDX28 MANEAL HADH HGH1 KLHDC4 NUDT8 ECH1 MRPL48 CAV1 COQ3 SMYD3 RPL14 BCL11B RPL37A MRPL20 UQCC2 S100A2 EIF2B5 MRPS34 ATAD3B NCEH1 ODC1 ACADVL NDUFC1 DCTPP1 EIF3L MINDY4 RACK1 MTFP1 WDR35 PSMA1 CDC25C REXO5 PFAS KLHL13 FANCB NDUFA9 BLOC1S1 TMEM120B TUBE1 SCLY TIMM8A ECSIT PHPT1 CHCHD6 MRPL23 NOP56 LRP8 MRPS6 ARL4D DDX39A LGALS1 PTPRZ1 BCL2L13 MCAT FASTKD4 CDCA5 ATRAID EXO1 ADSL FLVCR1 SKA3 RPS7 NCAPD2 GSR PPM1G PMS2 POLR3E TMEM237 NPM3 RAN L2HGDH MRPL58 BABAM1 NXT1 TIMM13 MARCHF8 MTHFD1 KITLG COMMD4 UBE2C TFAP4 ZNF689 RPL13 PHF19 UQCR10 DPH1 TRMT112 EME1 DLL1 TRIP6 TLL1 ATP5PF CPNE1 THOC3 PEPD POLE4 ALDH16A1 PAAF1 POLD2 NR2C2AP MRPL11 ZNF343 BIRC5 RPLP2 DYNC2I2 SHCBP1 TRMT1 KRABD4 ACAT1 DNAJA3 VOPP1 ORC6 DHODH SRA1 CENPP EEF1A1 CCNQ PUS1 YRDC COPRS PPA2 CARS2 TRIM34 RPS13 NABP2 TSLIG3B DTL TRMT61B NRG1 LRRC45 RRP1 IMPDH1 WDHD1 ZNRD2 EBNA1BP2 SLC16A14 AGFG2 DNAAF5 USF1 DSN1 RFC4 DHRS4L2 TRAPPC9 ZNF77 LSM7 RNASEH2A UBE2T HINT2 FANCD2 CCDC150 DLST CENPX GMNN CENPL PTDSS1 ALOX12 WIPF3 BOP1 KIF2C PRMT3 PMF1 POLR1A TXNDC17 RRP7A FAH RPTOR RBM34 CDC25A PRPF19 EXD2 BDKRB2 MRM3 ATP5PB POLR3B IPO11 HSCB NOB1 RPS17 GTPBP6 SLC43A3 RRP9 BUB1B CDT1 METTL17 TLCD3A ITFG2 KIF18A RPSA POLQ CCDC51 DHRS4 KIAA0586 ATRIP NCAPD3 RAB38 PDCD2L NOLC1 WDR54 NUP88 GAPDH ZNF544 HMBS COMMD3 MECOM EBPL NOC4L RPL22L1 RPS14 RPL3 RRS1 SLC25A15 RPUSD4 MIPEP NDUFAB1 MRPS2 RPS27A DARS2 GPAM DNAJC11 DMAC2 PAICS ATP5MC1 PEX7 IPO4 PES1
